Gene lists read by software from the paper's tables and supplementary files (Rummagene). Names were converted to human gene symbols, whatever the organism studied; row order is not kept.

Genes (9): FRMPD1, TNFAIP6, COL7A1, THBS1, TGFBI, BLTP1, HAPLN1, VCAN, COL5A2
Column: 41598_2024_Article_62123.nxml-Table_1-Gene_name

Paper: PMC11136978
